Paper: PMC12621868
Gene lists read by software from the paper's tables and supplementary files (Rummagene). Names were converted to human gene symbols, whatever the organism studied; row order is not kept.

Column: media-2.pdf-1-TUBB
Genes (27): COX6C TUBB2A RAN TUBA1B COX4I1 MAP2 TUBA4A TUBA8 COX5B IK MAP1B SON COX7A2 CALML5 TUBB4A TUBB4B CDK5 TUBB3 CLTC CDK11B COXFA4 COX7C DIAPH3 TUBB6 COX5A TUBB CYCS

Column: media-2.pdf-2-TUBB2A
Genes (30): RBM39 ATP5MF HNRNPK SON ATP5PB ATP5ME ATP5PO SMC3 ATP5F1D UQCRB COX5B SRSF3 ATP5MK ATP5F1B COX6C COX4I1 YTHDC1 KHDRBS3 TUBB6 TUBA8 MSH2 COX7C ATP5F1C UQCRC1 ATP5PD COX7A2 KHDRBS1 ATP5F1A COX5A SRSF10

Column: media-3.pdf-0-Gene
Genes (12): C1S C9 C4A CLU CFI C5 CD59 CFB C4B C1QA C3 CFH

Column: media-3.pdf-1-F2
Genes (6): SERPINF2 HRG APOH VTN SERPINE1 PLG

Column: media-3.pdf-2-NUDT21
Genes (5): CPSF6 CPSF7 SHMT2 TP53 OXA1L
